Paper: PMC6174832
Gene lists read by software from the paper's tables and supplementary files (Rummagene). Names were converted to human gene symbols, whatever the organism studied; row order is not kept.

Column: mmc4.xlsx-Signatures-hPBBC_Ruiz-Lafuente
Caption: Supplementary material
Genes (86): PALM2AKAP2, AHRR, LY75, RASL10A, TREML2, DIPK1A, PCED1B, TBC1D8, GCSAM, ZNF443, MGAT1, IL4I1, SLA, GAS6, SPINT2, ARHGEF17, CYSLTR1, IL4R, ICAM1, HS3ST1, SDC2, PFKFB2, OTUD6B, SLC39A8, SYT17, PEG10, MAL, NECTIN3, UGT2B17, LRRFIP1, PPM1K, PHF20L1, HIPK2, EOMES, SREBF1, VMP1, TMEM71, TLR7, SOCS1, CCL17, EVI2A, BCL6, BMAL2, KIF15, AUH, ENPP1, JMJD1C, SNX8, HYCC1, AMIGO2, MTCL1, MOB3C, CISH, CEP68, DACT1, IL2RA, RRAGD, CLEC4A, ANKRD33B, ADTRP, MELTF, DOCK10, HRH1, NFIL3, RNF19A, SPAG1, CLCN5, BDH2, VDR, CDH1, SLC30A4, ITPRIPL2, LRRC32, GFI1, SLC37A3, HOMER2, LNPEP, QSOX1, PALLD, SLC26A11, KMO, ORC6, XBP1, ZBTB8A, IGSF3, GNG8

Column: mmc4.xlsx-Signatures-hPBBC_Ruiz-Lafuente_1
Caption: Supplementary material
Genes (8): RGS2, TCL1B, SLC2A5, TCL1A, DIPK1B, CXCL2, GABRA3, APBB2
